Paper: PMC5001233 (part 2 of 2)
Source: Rummagene, which extracts columns of genes from supplementary tables. Genes are given as human symbols even where the study used another organism, and not in the table's order.

Column: 12864_2016_2896_MOESM5_ESM.xlsx-Chr9-GeneName
Genes (266): ALDH1A1, TSTD2, DDX31, MLANA, CENPP, SNX30, ZBTB6, PRRC2B, FKBP15, NACC2, RPS6, GLIS3, GRIN3A, RABL6, UNC13B, TLE4, ERP44, TEX10, CNTNAP3B, AIF1L, SETX, MLLT3, ZBTB34, GARNL3, PALM2AKAP2, ATP6V1G1, DNAJC25, MOB3B, NCBP1, ATOSB, STRBP, ADAMTSL1, NUP188, SMARCA2, CEP78, ASTN2, TDRD7, FBXO10, SHOC1, OLFM1, NOL8, NDOR1, FANCC, LRRC8A, VCP, APBA1, CHMP5, COL27A1, NIBAN2, ZNF462, UBAP2, MRPL50, ERMP1, UBAC1, STKLD1, KIF27, FKTN, BRD10, C9orf85, CCDC183, KIF24, RIC1, GCNT1, SET, STXBP1, UGCG, ZER1, MELK, DMAC1, CEMIP2, MAN1B1, PLAA, ANKRD18B, EXD3, PSAT1, ZDHHC21, GNE, GABBR2, HNRNPK, DENND1A, TRAF2, AGTPBP1, CNTLN, ENTREP1, ERCC6L2, DOCK8, PTAR1, MEGF9, CIZ1, GOLM1, PTGR1, NUTM2G, RAD23B, ZNF510, LRSAM1, UBQLN1, PSMD5, CDC37L1, CDK5RAP2, RANBP6, IFT74, KDM4C, TRMO, DAB2IP, MTAP, NUP214, NAA35, UBAP1, NFIB, TLN1, GTF3C5, FRMD3, SMC5, SURF4, PTPN3, QNG1, TGFBR1, TYRP1, ANXA1, CKS2, GOLGA1, RXRA, SLC31A1, ZFAND5, TOPORS, RIGI, NTRK2, RALGDS, TLE1, VPS13A, SLC44A1, DAPK1, KANK1, ZNF189, QSOX2, SNAPC4, AOPEP, NFX1, FAM219A, ABL1, DNAJA1, RRAGA, PBX3, WASHC1, FAM120A, BRD3, RNF38, IARS1, CDK9, NINJ1, UBE2R2, RPL7A, MVB12B, NR4A3, POLR1E, TMEM268, MSANTD3-TMEFF1, CLTA, MPDZ, MSANTD3, RAB14, NPR2, STOM, NDUFB6, MAPKAP1, ZBTB43, NEK6, EXOSC2, RFX3, SLC71A2, ZNF618, SPIN1, UHRF2, GNAQ, GLDC, POMT1, MED27, DENND4C, PTPRD, CNTRL, SLC31A2, ECPAS, HSPA5, EHMT1, WHRN, WDR5, PRUNE2, KLHL9, ZNF782, SLC25A51, PCSK5, DCAF12, TUT7, LINGO2, TSC1, PTPDC1, OSTF1, ACO1, GPR107, RASEF, INIP, DCAF10, SLC27A4, FUBP3, NCS1, SLC25A25, AK8, ABHD17B, CCDC171, STX17, ZCCHC7, PAPPA, CDC14B, TXN, ABCA1, SLC35D2, FOCAD, ZNG1F, MAMDC2, SLC24A2, AUH, GOLGA2, SPTLC1, TMEM250, IPPK, SIGMAR1, RUSC2, SEC16A, NIPSNAP3A, FNBP1, RBM18, HSDL2, BICD2, PUM3, TMEM38B, RECK, NELFB, SECISBP2, SHB, PSMB7, FBXW2, RC3H2, TNC, ANKS6, TMEM245, KLF9, MRRF, CIMIP2B, INVS, RAPGEF1, PHF2, VAV2, BNC2, XPA, ZNF484, ELP1, RABGAP1, GSN, GAPVD1, SLC1A1, PMPCA, NR6A1, CARNMT1, JAK2, RGP1, PPP6C

Column: 12864_2016_2896_MOESM5_ESM.xlsx-Chr10-GeneName
Genes (323): KIN, TNKS2, ADAM12, ERCC6, FAM171A1, WDR37, VIM, DLG5, DNAJB12, CACNB2, PLEKHA1, PLEKHS1, LDB3, CISD1, ATE1, BUB3, GSTO1, ADO, FAM107B, HACD1, MKX, FBH1, NANOS1, SLC25A16, INPP5A, ERLIN1, SORCS1, PANK1, ZCCHC24, R3HCC1L, PAOX, CASP7, TRUB1, RAB11FIP2, TSPAN15, CUBN, VTI1A, EEF1AKMT2, PRKG1, ATAD1, XPNPEP1, BNIP3, UPF2, VCL, KCNMA1, SCD, ANKRD26, ENTPD7, MCU, ZDHHC6, OTUD1, IKZF5, MCM10, KIF5B, ATRNL1, SUFU, BAG3, SYT15, MTPAP, NUDT5, TBC1D12, FRMD4A, SH3PXD2A, ABCC2, TCERG1L, ZEB1, BTRC, SFXN2, NRP1, ARHGAP12, WASHC2C, MICU1, ARL5B, CWF19L1, ZNF485, NSUN6, ANAPC16, SLF2, PARD3, CFAP43, PIP4K2A, RAB18, MXI1, GRK5, BAMBI, SEC23IP, MGMT, PPA1, TSPAN14, CDH23, FRAT2, IDE, TIMM23B, MMS19, CTNNA3, HPSE2, PLPP4, IFIT5, DENND10, CNNM2, GTPBP4, DDIT4, GDI2, PTER, ASCC1, MSRB2, DIP2C, GPAM, ST8SIA6, PBLD, RBM17, GHITM, PTPRE, UNC5B, SRGN, ARHGAP21, PNLIPRP3, FANK1, SUPV3L1, NUDT13, DOCK1, REEP3, CHUK, WAPL, TFAM, STAMBPL1, CDC123, ITGB1, AVPI1, ZNF487, SEC24C, OAT, ZFAND4, ABRAXAS2, RUFY2, ANK3, HTRA1, SLC35G1, BMPR1A, GBF1, GLUD1, ZNF438, IFIT1, ADD3, SVIL, TAF3, PDCD4, PSAP, RNLS, CCDC7, SMC3, LRMDA, SHTN1, CSGALNACT2, YME1L1, BMS1, GPR158, EPC1, NDUFB8, SGMS1, PAPSS2, BBIP1, ADK, ZNF518A, TRIM8, FAM204A, SFMBT2, IFIT3, PPP1R3C, CCSER2, KIFBP, DDX21, ACTA2, TACC2, DNAJC1, ZRANB1, TIAL1, KLF6, DCLRE1C, ADARB2, ITPRIP, HELLS, MINDY3, C10orf143, ZMYND11, HK1, TCTN3, WBP1L, ZFYVE27, TRDMT1, AGAP6, EIF4EBP2, EDRF1, KIAA1217, CCNY, FBXW4, KIF11, PPP3CB, PRDX3, ACBD5, HNRNPF, ABI1, FAM53B, BICC1, RSU1, MMP21, NT5C2, NOLC1, KAT6B, MAPK8, UBE2D1, ANXA11, HIF1AN, CCDC6, PRTFDC1, SLC18A2, PFKP, CTBP2, P4HA1, CDK1, OPTN, JMJD1C, DHTKD1, KIF20B, CHST3, RGS10, HPS1, ECD, TM9SF3, SHOC2, DHX32, ACADSB, HSPA12A, RRP12, MYOF, PDZD8, RPS24, FRA10AC1, BTAF1, TASOR2, ZNF25, SUV39H2, INPP5F, STAM, USP54, ARMH3, CUL2, AP3M1, PHYH, ALDH18A1, EIF3A, TMEM26, PTEN, HNRNPH3, TET1, BEND7, PDSS1, MLLT10, WAC, EXOC6, NFKB2, C10orf90, ABLIM1, CPEB3, TCF7L2, LCOR, CREM, HERC4, IDI1, POLL, FAM149B1, MORN4, MCMBP, KCNIP2, PITRM1, NRG3, NRBF2, ZNF33B, ZNF37A, ZNF365, SORBS1, ITIH2, UROS, USP6NL, SLK, ANXA7, PFKFB3, PCGF5, UBTD1, FHIP2A, ZDHHC16, CCAR1, SAR1A, RHOBTB1, DPYSL4, MARCHF5, MRC1, CACUL1, SGPL1, COX15, PARG, ZNF248, ARID5B, VPS26A, PLXDC2, IPMK, CELF2, MARCHF8, HSPA14, LARP4B, ZMIZ1, AKR1E2, PGAM1, SAMD8, ATP5F1C, RBM20, MINPP1, PPRC1, LIPA, IFIT2, PYROXD2, POFUT4, ZNF33A

Column: 12864_2016_2896_MOESM5_ESM.xlsx-Chr11-GeneName
Genes (329): CWC15, CHEK1, ARL14EP, MRPL49, EIF3M, TALDO1, BTBD10, EIF4G2, FNBP4, PICALM, COPB1, SDHAF2, EMSY, FYRD1, UBE2L6, RTN3, THAP12, KDM2A, PPP6R3, WEE1, AASDHPPT, ARHGAP42, ARHGAP32, SNX32, STX3, PAFAH1B2, NARS2, ELP4, APIP, CAT, DENND5A, EXT2, DPP3, ARHGEF12, PRMT3, NUP160, UBE4A, ST3GAL4, CDON, REXO2, KMT5B, TSG101, UVRAG, CAPRIN1, HINFP, NOX4, DENND2B, TUB, COMMD9, RNF169, CUL5, SCYL1, PCSK7, NDUFV1, GALNT18, PDGFD, PAAF1, WDR74, KCNQ1, SCGB1A1, RBM14-RBM4, FAM111A, HPS5, HSPA8, FCHSD2, FAM76B, SNX19, TMEM80, SWAP70, SC5D, DYNC2H1, PLEKHA7, OR9Q1, PATL1, FRMD8, ARRB1, TRIM6-TRIM34, RAB6A, ENDOD1, TRIM22, VPS37C, RNF121, PSMA1, FERMT3, CD82, PRDM10, RAB30, TRIM3, MARK2, NAP1L4, CBL, GRM5, ACER3, PRDM11, RIC8A, TMEM123, NECTIN1, SERPINH1, C11orf42, LIN7C, SOX6, PANX1, NCAM1, STIP1, HTATIP2, C2CD3, USP35, FUT4, CKAP5, CCDC73, TENM4, CAPN1, HIKESHI, SIK2, CTTN, SIK3, TRAF6, FXYD6-FXYD2, ARCN1, LRTOMT, VPS26B, PDE3B, SESN3, ARFIP2, MTMR2, MSANTD4, YAP1, TEAD1, RAB1B, CYB561A3, RAB38, SYVN1, CRY2, MACROD1, LDHA, TMEM9B, NUMA1, JAM3, CEP295, ATL3, ZBTB44, ILK, MEN1, LDLRAD3, RBM4, QSER1, USP47, RDX, PTPRJ, RELT, GTF2H1, KIRREL3, KMT2A, GAB2, CLNS1A, MSANTD2, SRPRA, AP2A2, CCND1, PEX16, PTH, PPP2R1B, TTC12, USP28, DCUN1D5, CEP57, NRIP3, NUCB2, NAV2, TRMT112, DNHD1, CD44, LRP5, ATG13, ARAP1, CAPN5, BIRC2, DTX4, GDPD5, CCDC90B, LPXN, CHKA, TCP11L1, NPAT, CCDC15, DDIAS, ATM, FDXACB1, TBCEL, PPFIA1, TMX2, MADD, AMOTL1, MCAM, KIAA1549L, PPP1CA, FADS1, ETS1, PRSS23, PITPNM1, TMEM41B, STIM1, PPFIBP2, ALKBH3, RRAS2, SF1, NUP98, ANKRD13D, EED, C11orf58, IPO7, SPCS2, PIK3C2A, ME3, PRRG4, CNOT12, CCS, SLC43A3, ACCS, CREBZF, SPON1, MRE11, SCUBE2, CCDC82, DEPDC7, ALKBH8, TTC17, TYR, ALG8, NCR3LG1, NTM, CD59, RNH1, PHF21A, BKGD, CENATAC, COA4, FAM168A, PHLDB1, DDX10, ABTB2, ZPR1, DLG2, AAMDC, UEVLD, NEU3, PARVA, ANO5, BUD13, GANAB, TRIM44, SLC3A2, PGM2L1, DDX6, CSTPP1, CPT1A, MTCH2, SYTL2, HSD17B12, API5, FEZ1, SDHD, RSF1, MED17, MAML2, RRM1, IMMP1L, PSMC3, YIF1A, CASP4, TRIM66, FTH1, CEP164, PKNOX2, JRKL, PRCP, CORO1B, INTS4, DDB1, ZC3H12C, ANKRD42, CSTF3, GAS2, LGR4, PHRF1, SBF2, RNF141, TPCN2, VPS51, SIRAL1, TRIM5, FAM111B, OPCML, SIAE, CADM1, MPPED2, FADS2, CLPB, AMBRA1, PCF11, TMEM135, SLC36A4, CWF19L2, CTSC, ZW10, ZNF195, METTL15, CFL1, PDHX, ARHGEF17, SMPD1, UBASH3B, LTO1, AHNAK, BMAL1, FADD, BBS1, HIPK3, CHORDC1, FAR1, PAK1, SERGEF, BAD, PACS1, TMEM126B, CELF1, NADSYN1, SMCO4, RCN1

Column: 12864_2016_2896_MOESM5_ESM.xlsx-Chr12-GeneName
Genes (372): HCFC2, SNRNP35, PTPN11, SLC16A7, SLC15A4, SLC6A15, TNS2, APPL2, HEBP1, TMBIM4, TRAFD1, SLC8B1, CAPRIN2, TUBA1A, RLIG1, SCAF11, BORCS5, LARP4, RAD52, VEZT, CCDC92, NAV3, MED13L, ATXN7L3B, LRP6, OAS1, E2F7, PTGES3, NCKAP5L, GRIN2B, DCN, TWF1, METAP2, STAT2, CRADD, ALDH1L2, LIMA1, C12orf75, RBM19, FBXL14, RASSF3, TUBA1C, PTHLH, H2AJ, LEMD3, RAB5B, CLEC2D, BHLHE41, PPTC7, C2CD5, IGF1, R3HDM2, PHLDA1, LRP1, GOLGA3, MYL6, RESF1, TMTC2, APAF1, ATF7IP, A2ML1, SPPL3, ATF1, FMNL3, HNRNPA1, DENND5B, P2RX4, TSFM, UBC, SFSWAP, DNM1L, SUDS3, DRAM1, AEBP2, IRAK4, DDIT3, SSH1, POU6F1, SINHCAF, VPS33A, AMN1, PLEKHA5, KITLG, SH2B3, MAPKAPK5, SLC25A3, CEP290, ACACB, LRIG3, CDK2, CHPT1, FBXW8, SLC2A3, KIF21A, METTL25, SLC2A13, HELB, DIABLO, EPS8, CCT2, COPZ1, DEPDC4, ZNF268, NR4A1, ATP5F1B, PMEL, SSPN, ST8SIA1, ERC1, CHFR, PPHLN1, ARPC3, NCAPD2, ALX1, CD9, OAS2, ATF7, POC1B, MDM2, PPFIA2, MLEC, ANKLE2, ATXN2, PUS1, CNTN1, PFDN5, RPL41, TMEM263, HDAC7, ETV6, FAR2, RECQL, NUP37, SYCP3, GPR19, HECTD4, IRAK3, CDKN1B, LDHB, ZNF10, SCYL2, SMARCC2, SAXO6, TMEM116, HSP90B1, OSBPL8, KICS2, DDX55, SART3, CDK2AP1, ANKS1B, BICD1, TMEM120B, PARP11, SLC11A2, CDK17, VPS37B, CCNT1, GAPDH, MPHOSPH9, DRC2, SHMT2, XPOT, PHC1, SOX5, CLIP1, LMO3, DYRK4, CIT, TM7SF3, BBS10, EEA1, ZNF26, ERP29, TXNRD1, PPP1CC, SYT1, LPCAT3, UBE2N, TMEM117, GIT2, MSRB3, FBXO21, DUSP16, GRIP1, ZNF140, RFC5, ZNF605, SPATS2, ANO6, ZNF740, CTDSP2, SRSF9, PPFIBP1, CDK4, WSB2, ANO4, CPSF6, WNK1, TDG, RAP1B, ERBB3, TCP11L2, TFCP2, EIF4B, GLS2, SENP1, MLXIP, PDE3A, TULP3, UNC119B, CORO1C, ACAD10, SLC38A2, TMTC1, RAN, CCDC91, ETNK1, GNPTAB, CMAS, ZFC3H1, TMTC3, CAND1, ATP2A2, DAZAP2, RSRC2, SBNO1, TAOK3, ELK3, NEMP1, DIP2B, NAP1L1, APOLD1, NUP107, MAGOHB, OAS3, ATP5MC2, KLRB1, PPP1R12A, GNS, TMPO, CHST11, CERS5, CAPS2, PPM1H, GOLT1B, CEP83, TIGAR, EMP1, IPO8, TPI1, DYRK2, PRDM4, ZNF384, HRK, C12orf60, ERGIC2, PYM1, PLXNC1, ATN1, LRRK2, NDUFA9, NCOR2, KANSL2, ATP2B1, DERA, ZNF84, MGST1, POLR3B, MMP17, CCDC59, TMED2, ITPR2, CBX5, CREBL2, TBK1, TMBIM6, KCTD10, CSAD, TMEM132D, YBX3, SPRING1, ADIPOR2, DCP1B, ANAPC7, ASIC1, TBC1D15, TRIAP1, STX2, RPAP3, ANAPC5, GCN1, CSRNP2, ANKRD52, MRPL42, RNF34, RASSF8, CKAP4, WBP11, STK38L, USP15, ATP6V0A2, MED21, PEBP1, SP1, SRGAP1, NT5DC3, KDM5A, IFT81, NUDT4, RAB21, FRS2, TUBA1B, RILPL1, PCBP2, WASHC3, FAM90A1, FGD4, WASHC4, MRPS35, CNOT2, ARF3, NFYB, NEDD1, GATC, TMT1A, SMARCD1, ZDHHC17, FERRY3, KLHL42, PUS7L, NABP2, CPNE8, FGFR1OP2, UTP20, ETFRF1, EP400, SLC35E3, CAMKK2, MON2, PA2G4, SCN8A, SLCO1C1, ARID2, INTS13, STRAP, KDM2B, DDX54, HIP1R, GLT8D2, NAA25, PHB2, VSIG10, GAS2L3, AACS, USP30, DPY19L2, STAT6, DENR, RIC8B, HCAR1, SELPLG, YAF2, M6PR, RIMKLB, TSPAN9, PRICKLE1, PYROXD1, BRI3BP, SCARB1, DUSP6, GLTP

Column: 12864_2016_2896_MOESM5_ESM.xlsx-Chr13-GeneName
Genes (170): BORA, SPART, DNAJC3, DZIP1, MBNL2, PCID2, TPT1, DLEU7, CDADC1, UFM1, ADPRHL1, SACS, MYO16, USP12, EPSTI1, WDFY2, MZT1, TFDP1, GPC6, STK24, NHLRC3, ZDHHC20, CKAP2, DIAPH3, RNF6, DCLK1, CRYL1, ZMYM2, INTS6, GPR180, MTMR6, TBC1D4, FARP1, NBEA, COL4A2, CLYBL, PAN3, WBP4, MCF2L, UGGT2, CAB39L, RFC3, SPRYD7, ITM2B, KBTBD6, AKAP11, NUFIP1, DCT, IL17D, DGKH, POLR1D, N4BP2L2, TDRD3, IRS2, MRPS31, ARGLU1, WASF3, LNX2, FAM124A, PARP4, BRCA2, FRY, ARHGEF7, CPAP, RASA3, CDC16, PDS5B, PIBF1, TNFSF13B, ENOX1, IPO5, RAP2A, KCTD12, OBI1, PCDH9, MPHOSPH8, GPALPP1, ANKRD10, LAMP1, CDK8, RCBTB2, CCDC169-SOHLH2, NAA16, GTF3A, UBAC2, IFT88, LMO7, TMTC4, POGLUT2, ZMYM5, ALG5, LRRC63, PCCA, TM9SF2, ABCC4, SLC9D1, CYSLTR2, PSPC1, LRCH1, ELF1, KLF12, SUGT1, COG3, HMGB1, NALCN, GTF2F2, SLC25A30, GGACT, PCDH17, FOXO1, MICU2, NUP58, VPS36, NALF1, UTP14C, CARS2, ZC3H13, MIPEP, EDNRB, RBM26, SLC7A1, SETDB2, MYCBP2, LATS2, SERPINE3, PROSER1, DHRS12, DNAJC15, XPO4, BIVM, LIG4, RXFP2, ATP11A, RNASEH2B, TUBGCP3, DOCK9, TPP2, B3GLCT, KATNAL1, KPNA3, ESD, TSC22D1, BIVM-ERCC5, FNDC3A, LHFPL6, VWA8, SLAIN1, SPATA13, EFNB2, FBXL3, USPL1, DIS3, CUL4A, UPF3A, RCBTB1, RB1, RPL21, UCHL3, N4BP2L1, COG6, HSPH1, COL4A1, SUCLA2, MTIF3, STARD13, SLC25A15, TNFRSF19, ABHD13, UBL3, SUPT20H

Column: 12864_2016_2896_MOESM5_ESM.xlsx-Chr15-GeneName
Genes (228): CHD2, MCTP2, MAN2A2, ZNF106, BLOC1S6, USP3, CAPN3, SPPL2A, MEIS2, OCA2, HACD3, USP8, CORO2B, TLN2, VPS13C, PTPN9, RAB11A, PIAS1, SCAMP2, OAZ2, CTXND1, BTBD1, LYSMD4, CHSY1, KLF13, INO80, MAPDA, PYGO1, LRRC28, ICE2, GOLGA8B, UBAP1L, ENTREP2, THBS1, SRP14, IQCH, FBXO22, RCN2, CD276, FAN1, SECISBP2L, MYEF2, ISG20, ARNT2, MAPKBP1, FBN1, ASB7, AGBL1, TMEM87A, CRTC3, ADAM10, MAP2K1, MORF4L1, FRMD5, VPS18, SORD, ATOSA, RLBP1, KNL1, AP3S2, MGA, FSD2, ZWILCH, APBA2, CSNK1G1, MAPK6, UBR1, ZFYVE19, ZNF592, GABRB3, GLCE, FEM1B, TTBK2, TSLIG3B, IGF1R, TRIP4, NEDD4, GABRG3, PDIA3, FAM174B, MAN2C1, PCLAF, RFX7, PRTG, DPP8, DNAJA4, SNAP23, BBS4, IQGAP1, CIB1, TLE3, NDN, TBC1D2B, HERC2, MYO9A, DMXL2, BCL2A1, NIPA1, GATM, EHD4, WDR76, SLC24A5, TCF12, ZFAND6, SMAD3, CYFIP1, KATNBL1, MTHFS, HEXA, LRRK1, TUBGCP4, SKIC8, PML, CLN6, SPG21, EIF2AK4, CYP19A1, DIS3L, BMF, NPTN, MEGF11, RYR3, RNF111, PDCD7, KIF7, ZNF280D, HMG20A, MESD, MEF2A, APH1B, FAM81A, AKAP13, MINAR1, GCOM1, TJP1, TSPAN3, RAB27A, SCAPER, TICRR, B2M, MAP2K5, GABPB1, SHC4, MTMR10, PEAK1, NR2F2, ABHD2, SEMA6D, ARPP19, CCNB2, ST20-MTHFS, DTWD1, THSD4, KIF23, GANC, HOMER2, GALK2, RORA, NRG4, DENND4A, RSL24D1, TARS3, SLCO3A1, DET1, IL16, LACTB, TMOD2, CDIN1, SPG11, RTF1, LINS1, GOLGA8A, ATP10A, MYO1E, ZNF770, HERC1, AQR, ZNF609, DPH6, HDGFL3, AVEN, ABHD17C, AP4E1, STARD9, ZSCAN29, NIPA2, CTDSPL2, SPRED1, ARPIN-AP3S2, SNX1, PKM, AAGAB, MYO5A, OTUD7A, UBE3A, ADPGK, PDE8A, TRPM7, EIF3J, COPS2, CPEB1, FSIP1, CHP1, WDR73, RPL4, FAM227B, BNIP2, SLTM, VPS39, RAB8B, PIGB, ZNF710, RMDN3, GOLGA6L10, NDUFAF1, ANXA2, UACA, SIN3A, GOLM2, CGNL1, SEC11A, ETFA, TMOD3, TRPM1, MRPL46, FMN1, ARIH1, IREB2

Column: 12864_2016_2896_MOESM5_ESM.xlsx-Chr16-GeneName
Genes (237): NOMO2, CHD9, CENPN, PSME3IP1, SNTB2, NUDT21, METTL9, SLC7A6OS, BFAR, WWOX, TK2, FBXO31, PHAF1, NOMO3, TCF25, ATP6V0C, HAGHL, STUB1, NPIPA1, LMF1, CHST6, NLRC5, CYLD, TUBB3, ERCC4, ATP2C2, ZNF423, KCTD13, ZFP1, THOC6, UBN1, NFAT5, KIAA0513, CBFB, NUBP1, DNAJA2, VAC14, NUP93, OSGIN1, TANGO6, FCSK, SRCAP, SLC7A6, NPIPB5, CTCF, ZDHHC7, AXIN1, CMIP, PGAP6, KATNIP, DHX38, PAQR4, TMEM231, BANP, CEP20, FLYWCH1, TXNL4B, NUDT7, NFATC2IP, UBE2I, USP10, SH2B1, MGRN1, HERPUD1, ZNF598, FBXL19, GSPT1, ARHGAP17, CDR2, NAA60, XPO6, TRAP1, ZNF200, HSBP1, COQ7, CYB5B, RSPRY1, RNPS1, NQO1, AMDHD2, VPS35, CDH13, CDH3, ARL2BP, ZCCHC14, KRABD5, KIFC3, GAN, PDP2, BRD7, ANKRD11, ITPRIPL2, GSE1, TOX3, MYLK3, HSDL1, ABCC1, TENT4B, GNPTG, WFDC1, ZFPM1, TRAF7, ZC3H7A, CAPN15, SNX29, CARHSP1, USP7, DEXI, ALDOA, ZNRF1, XYLT1, SF3B3, TERF2IP, UTP4, KCTD5, MEAK7, GOT2, GFOD2, NPRL3, PHLPP2, DCTN5, EMP2, COG4, ZNF267, NDE1, MRTFB, ATF7IP2, CLEC16A, NETO2, HAPSTR1, IFT38, CFDP1, VPS35L, GLG1, GLYR1, POLR3E, HEATR3, QPRT, PIEZO1, ADCY7, CDH11, SLC7A5, CREBBP, ATP6V0D1, PMM2, WDR59, NLRC3, RFWD3, IST1, COG7, SPIRE2, MOSMO, SMG1, UQCRC2, CRYM, MARF1, LYRM1, AP1G1, MTSS2, ATMIN, ZFHX3, EEF2K, PDPR, CLMB, ORAI3, DYNC1LI2, OGFOD1, SHCBP1, NUTF2, LPCAT2, CIAPIN1, KLHDC4, TFAP4, TNRC6A, THUMPD1, DUS2, MBTPS1, GCSH, FUS, MVP, EARS2, CD2BP2, RAB40C, PALB2, USP31, NFATC3, CNOT1, LCMT1, WWP2, MAF, RBBP6, METTL22, CDIP1, EMC8, CMTR2, BBS2, PDZD9, AARS1, CPPED1, MATCAP1, FTO, RAB11FIP3, MAZ, ARL6IP1, CSNK2A2, GABARAPL2, COTL1, ST3GAL2, PHKG2, PAGR1, CMTM3, MAPK8IP3, RSL1D1, DDX19A, CMC2, PKD1L3, CNEP1R1, ZNF263, CORO7-PAM16, LITAF, NOMO1, RBL2, TMEM170A, ITFG1, HS3ST2, PHKB, ZNF778, ABAT, ADCY9, ATXN2L, KLHL36, CX3CL1, PARN, CMTM4, PDXDC1, CDH1, KIF22

Column: 12864_2016_2896_MOESM5_ESM.xlsx-Chr17-GeneName
Genes (309): NPLOC4, XAF1, SPECC1, CHD3, MCRIP1, SLC16A5, CCR10, TVP23C-CDRT4, NXN, ERN1, NUFIP2, RNF157, CALCOCO2, EFCAB13, DNAJC7, HROB, MED9, ZZEF1, ST6GALNAC2, DDX52, SPAG9, ACOX1, STX8, TAF15, SUZ12, TLK2, RFLNB, RHBDF2, FTSJ3, COIL, TRIM25, COX11, SRSF1, UTP6, FAM117A, SRSF2, RAI1, NDEL1, CEP112, FAM222B, CRK, CCDC47, AXIN2, GRB2, MAPT, SLFN12, NCBP3, ACACA, FOXK2, TVP23B, MED24, VEZF1, NPEPPS, CDC27, SREBF1, TRIM65, CAVIN1, CANT1, MFSD11, TIMP2, SMARCE1, UBE2G1, EPN2, ZFP3, TOM1L2, SPATA20, AMZ2, PIGL, TRIM16, MGAT5B, KPNB1, YPEL2, ZNF286A, MLLT6, KIF1C, BCAS3, STAT3, RPS6KB1, NSRP1, PNPO, UBE2Z, TAOK1, NARF, BRIP1, TADA2A, PMP22, DYNLL2, MMD, PPM1E, DHX8, RPTOR, MYO18A, FXR2, NUP88, APPBP2, PRKAR1A, EIF4A3, ARSG, ACADVL, SLC5A10, TMEM97, BECN1, BLTP2, MYO1D, FASN, SGCA, CSNK1D, ATP6V0A1, MAP2K6, ACTG1, PSME3, BLMH, TRPV1, GID4, ASGR1, KPNA2, RETREG3, ANKRD40, SUPT6H, NBR1, STAT5B, PRKCA, SEPTIN9, SGSM2, TRIM37, USP32, NCOR1, CNTROB, VCF1, BIRC5, VAT1, DCAKD, C17orf58, AKAP1, STAT5A, POLG2, ABR, NOL11, ADPRM, CDK12, GJC1, POLR2A, QTGAL, CWC25, SMYD4, BPTF, SSH2, COG1, INTS2, CDK5R1, UBB, NLK, MYH10, DUSP3, PCTP, GEMIN4, CNP, PAFAH1B1, NAGLU, TBC1D16, CPD, PIP4K2B, TMEM98, ELAC2, ATAD5, SNF8, RHOT1, PER1, LGALS3BP, ULK2, PRR11, RNF43, ABCA9, ZNF652, ALDH3A2, STXBP4, FLII, AKAP10, KLHL11, DCAF7, MRM3, FLCN, TP53, LRRC37A3, ZNF624, ZNF207, EFTUD2, BAIAP2, SEC14L1, MLX, MAP3K14, SUMO2, TSPAN10, USP36, WDR81, CYB5D2, RABEP1, TANC2, USP22, METTL23, RPL23A, RNF213, DRC3, TEX14, AATF, TTC19, MSI2, CUEDC1, ITGB3, UTP18, NKIRAS2, DDX5, GHDC, SLC35B1, RAB11FIP4, CEP95, EIF5A, PGS1, SMCR8, GAS7, NSF, ANKFY1, MSL1, ARL17A, PPM1D, ASIC2, SMG6, EZH1, GIT1, H3-3B, PSMD11, GOSR1, BCL6B, TTYH2, UNK, ATP5MC1, GNA13, MPRIP, KCTD2, INPP5K, SPOP, ITGA2B, DHRS7B, VMP1, MTMR4, GLOD4, GOSR2, TBCD, MED1, TRPV2, TMEM11, ACLY, LSM12, CBX1, MED13, RPA1, PHF12, CNTD1, NFE2L1, MRPS23, COX10, NUP85, SLC39A11, CCDC43, WIPF2, UBTF, LLGL1, PIRT, PRPF8, TEX2, CYBC1, SMURF2, MAP3K3, TNFSF12-TNFSF13, LUC7L3, SCPEP1, LRRC59, CLTC, FBXL20, MBTD1, MTNAP1, NF1, ALKBH5, SLFN5, PIMREG, ABCA10, GPATCH8, KANSL1, PELP1, ABCA5, MIEF2, VPS53, MAP2K4, CYTH1, DHX33, HELZ, UBE2O, SYNRG, ITGA3, FBXO39, YWHAE, AP2B1, WSB1, TOM1L1, TMEM107, SKA2, MPDU1, DDX42, MINK1

Column: 12864_2016_2896_MOESM5_ESM.xlsx-Chr18-GeneName
Genes (134): CABLES1, KATNAL2, SEH1L, RMC1, PSMG2, TWSG1, MBP, IER3IP1, GREB1L, SMCHD1, LDLRAD4, KCNG2, NARS1, PHLPP1, TCF4, ZNF516, INO80C, FHOD3, RPL17-C18orf32, RNF138, RNF125, DYM, GNAL, TUBB6, SOCS6, EPB41L3, YES1, NDC80, RNMT, MAPRE2, BCL2, OSBPL1A, PIGN, CCDC102B, MIMS1, RTTN, ESCO1, VPS4B, FECH, DTNA, RAB31, ZNF519, ANKRD30B, ZSCAN30, SS18, ZNF407, LAMA1, SLC39A6, MALT1, ME2, HDHD2, ENOSF1, MYL12A, LPIN2, EPG5, ZNF236, RAB12, ZCCHC2, MEX3C, NEDD4L, KDSR, ZNF397, ADNP2, TTC39C, MOCOS, DIPK1C, GAREM1, ATP5F1A, SLC35D4, B4GALT6, ARK2N, MYL12B, SPIRE1, MTCL1, MAPK4, ANKRD12, MBD2, SETBP1, SMAD4, ZNF521, MPPE1, PSTPIP2, ELP2, TMX3, C18orf54, CTIF, CTDP1, NAPG, NPC1, TAF4B, LMAN1, ATP8B1, RALBP1, CYB5A, POLI, NDUFV2, VAPA, RIOK3, METTL4, MBD1, CDH19, TXNL1, PTPN2, GALNT1, KIAA1328, RPRD1A, L3MBTL4, SMAD7, TRAPPC8, PTPRM, DLGAP1, ABHD3, PIK3C3, CCBE1, C18orf32, RELCH, CNDP2, WDR7, ROCK1, TYMS, USP14, CEP192, PPP4R1, TSHZ1, HSBP1L1, ATP9B, SKA1, KCTD1, ZNF24, TPGS2, MIB1, PIAS2, SMAD2, THOC1

Column: 12864_2016_2896_MOESM5_ESM.xlsx-Chr19-GeneName
Genes (269): ZNF587B, BRD4, ZNF260, ZNF45, RPSA2, ZNF222, UHRF1, MED26, ARHGAP35, ZNF490, ZNF566, CALR, OPA3, ZNF841, ZNF221, TSEN34, HSD17B14, KCTD15, DAZAP1, ZNF677, AKAP8, ZNF546, ZNF765, PLEKHG2, ZNF256, ZNF749, BTBD2, TPM4, PEAK3, ZNF587, ZC3H4, CALM3, AKAP8L, ZNF480, DDX39A, ZNF585B, ANGPTL4, ZNF493, LMNB2, HOMER3, TYK2, SPC24, RNF126, ZNF444, PPP1R12C, LDLR, FEM1A, NACC1, CNN2, AKT2, MFSD12, ZNF135, KANK2, GPX4, RPS19, PAF1, ZNF761, YIPF2, CARD8, LENG8, GET3, TECR, ZNF358, MAU2, ELOF1, KDM4B, ZNF418, SLC27A1, DHX34, GATAD2A, SLC35E1, ZNF780B, ZNF875, RPS9, DPP9, ZNF507, PEPD, UBXN6, ZNF440, ZNF555, ZNF471, ZNF460, MYO9B, ZNF433, ZNF491, WTIP, ZNF443, FDX2, ZNF420, ZNF787, TEKTIP1, NUCB1, SH3GL1, ZNF43, URI1, POLR1G, ZNF780A, SMIM7, COLGALT1, ZNF558, GPATCH1, PNPLA6, ZNF121, CLPTM1, VRK3, GIPC3, ILF3, CARM1, LSM14A, ZNF773, ZNF446, ZNF814, ZNF83, SMARCA4, PNMA8A, ZNF227, ADGRE3, TIMM44, TRPM4, ZNF226, AP1M1, ZNF763, PRX, DNM2, KXD1, GARRE1, SSBP4, C19orf25, ZNF790, ZNF69, CEP89, ZNF805, SLC44A2, ZNF417, EIF3G, ZNF320, NFIC, CIRBP, ZFP14, HNRNPM, ZNF317, DNMT1, USF2, PPP6R1, ZNF709, CDC42EP5, ZNF700, ACTN4, ERF, ZNF20, AP3D1, GTF2F1, ZNF582, SSC5D, ZNF345, ZNF91, TMEM259, MED25, ZNF586, IL4I1, ZNF264, ZNF430, ZNF429, C19orf12, STXBP2, ZNF559-ZNF177, TCF3, HDGFL2, ZNF845, UBA2, ZNF548, ZNF675, ZNF486, ZNF562, PTPRS, ZNF606, ZNF737, BSG, ZNF791, TNPO2, ARHGEF18, TSHZ3, ZNF708, JUND, ZNF784, ZBTB7A, RPL36, SHKBP1, ZNF28, ZNF525, ZNF714, GAPDHS, FTL, ZNF382, ZNF549, ZNF470, GEMIN7, ZNF100, RFX1, ETHE1, PPP1R37, ZNF229, REXO1, RRAS, BICRA, ZNF607, GNA11, ZFP30, UNC13A, PAK4, PPP1R15A, NOSIP, NUDT19, ZNF17, ZNF536, TLE5, ZNF738, ZNF146, DHPS, DPY19L3, ATP13A1, MKNK2, ZNF573, DNAJB1, MYADM, NUMBL, ZNF431, RANBP3, ZNF160, GCDH, GNG7, ZNF284, SNRNP70, PGPEP1, CHMP2A, ZNF274, ZNF254, EXOSC5, ACSBG2, PLEKHA4, ETFB, BLVRB, SIPA1L3, RAB8A, TRIM28, SERTAD3, ZNF772, CCDC61, PTBP1, SIN3B, ARHGEF1, ZNF850, INSR, ZNF559, IRGQ, SHFL, SLC1A5, PIK3R2, ZNF492, FZR1, RPS5, PKN1, NR2F6, ZNF331, AP2A1, UPF1, SAE1, ZNF529, XRCC1

Column: 12864_2016_2896_MOESM5_ESM.xlsx-Chr20-GeneName
Genes (158): CDS2, PLAGL2, MKKS, VPS16, ZHX3, PET117, CSNK2A1, SLC9A8, IDH3B, DNTTIP1, ATRN, YTHDF1, PYGB, SNTA1, SNX5, RIPOR3, RAB22A, HELZ2, PCMTD2, OGFR, CDC25B, RTEL1, CPNE1, RNF114, TASP1, SRSF6, PREX1, RBM39, CDK5RAP1, AP5S1, DIDO1, TMEM230, TCFL5, ZSWIM1, NINL, SLX4IP, NDUFAF5, STK4, SERINC3, SIRPA, SLCO4A1, GINS1, LZTS3, CST3, DNAAF9, ZCCHC3, RPN2, DTD1, PIGU, NELFCD, SYCP2, OSBPL2, NCOA3, CRLS1, KIAA1755, TRPC4AP, AHCY, SLC23A2, PHF20, EIF2S2, STX16, RRBP1, DSTN, KIZ, RALGAPA2, TM9SF4, GID8, CEP250, PSMF1, ACSS2, PLCB1, SNAP25, DHX35, NXT1, BTBD3, PTPRA, ADNP, GNAS, TGIF2-RAB5IF, FERMT1, SRC, UQCC1, RTF2, MIMS2, TTLL9, ARFGEF2, PTPN1, SLC2A10, CDH4, NCOA5, STAU1, NFS1, ITCH, ASXL1, VAPB, DLGAP4, RNF24, SALL4, TPX2, RALGAPB, RPRD1B, ABHD12, ZNF512B, TOP1, NAA20, RBL1, NDRG3, RALY, TMEM74B, CBFA2T2, RAE1, ESF1, DPM1, ISM1, NCOA6, ZNFX1, ENTPD6, APMAP, PIGT, MOCS3, SAMD10, KIF16B, BCL2L1, UBE2V1, BFSP1, PANK2, ZNF217, MACROD2, PEDS1-UBE2V1, CHD6, TBC1D20, ZMYND8, FAM217B, SACK1D, CTNNBL1, TAF4, PRNP, CSE1L, TGIF2, ZNF341, B4GALT5, TMX4, LSM14B, XRN2, MTCL2, MYH7B, THBD, YWHAB, PLCB4, DNAJC5, CHMP4B, GPCPD1, ATP9A, SHLD1, BLCAP, PCIF1, KIF3B, MAPRE1

Column: 12864_2016_2896_MOESM5_ESM.xlsx-Chr21-GeneName
Genes (73): ADARB1, DNAJC28, HSF2BP, HMGN1, SOD1, VPS26C, COL18A1, SIK1, GABPA, EVA1C, HLCS, IFNGR2, USP25, IFNAR1, TMEM50B, HUNK, RUNX1, USP16, SYNJ1, SCAF4, BRWD1, RWDD2B, MRPS6, LTN1, IL10RB, MX2, CXADR, DYRK1A, NCAM2, PCNT, MRPL39, CBS, MX1, U2AF1, ZBTB21, WDR4, TRAPPC10, SLX9, RIPK4, MCM3AP, RRP1, TTC3, URB1, BACH1, PTTG1IP, PKNOX1, ITSN1, LSS, PAXBP1, GART, BTG3, RCAN1, SETD4, C21orf91, HSPA13, TSPEAR, IFNAR2, CCT8, PCBP3, PRMT2, CSTB, APP, SON, TIAM1, DIP2A, GRIK1, HEMK2, AGPAT3, MAP3K7CL, MORC3, BACE2, NRIP1, PDXK

Column: 12864_2016_2896_MOESM5_ESM.xlsx-Chr22-GeneName
Genes (132): MYH9, YWHAH, SYN3, SGSM3, CCDC134, GTPBP1, PPP6R2, PLXNB2, TUG1, ZDHHC8, CDC42EP1, XBP1, TBC1D22A, LIMK2, HDHD5, NF2, PEX26, SREBF2, XPNPEP3, ADSL, DGCR2, PPM1F, NOL12, SHANK3, TAFA5, TTLL12, UBE2L3, CRKL, EWSR1, SNRPD3, SPECC1L, ATXN10, ACO2, TOP3B, PATZ1, MIEF1, GGT1, CENPM, SLC5A4, TANGO2, MAPK1, DDX17, HIRA, L3MBTL2, SERHL2, TFIP11, RANBP1, SEPTIN3, ZBED4, SAMM50, ARFGAP3, MRTFA, TTC28, MORC2, EIF3D, TPST2, APOBEC3F, SLC2A11, SBF1, LMF2, PPIL2, RBFOX2, FBXO7, OSBP2, HPS4, PPARA, TTC38, CLTCL1, GSTT1, TMEM184B, KREMEN1, KDELR3, RTCB, SRRD, RNF185, EIF3L, BCL2L13, TCF20, RANGAP1, ATP6V1E1, YPEL1, SNU13, TAB1, PI4KA, POLR2F, CHEK2, PACSIN2, DESI1, CECR2, SLC25A17, MTMR3, POLDIP3, PRR14L, SMARCB1, NAGA, BRD1, APOL6, GRAMD4, CBX6, PARVB, TRIOBP, DEPDC5, NDUFA6, MED15, COMT, ZNRF3, TPTEP2-CSNK1E, NUP50, AP1B1, CABIN1, KIAA0930, TCN2, IL17RA, TOMM22, PIK3IP1, KIAA1671, ENTHD1, USP18, EP300, FOXRED2, TNRC6B, MICAL3, SF3A1, NCAPH2, THOC5, LARGE1, SEC14L2, JOSD1, ATF4, GUCD1, ST13, TOM1

Column: 12864_2016_2896_MOESM5_ESM.xlsx-ChrX-GeneName
Genes (198): ATP11C, SMS, JADE3, PABIR2, HMGB3, FANCB, UTP14A, USP9X, KLHL15, PPP2R3B, TXLNG, MAMLD1, HDAC8, MORC4, UPRT, KANTR, ZNF674, USP11, RAB9A, NBDY, APOOL, MID1IP1, GYG2, SLC9A6, ATRX, AKAP17A, DDX3X, WNK3, GPR143, RPL36A-HNRNPH2, SAT1, TCEAL9, TMEM185A, PLP1, PIM2, PHF8, GK, CLCN5, HDX, RBM41, VAMP7, CHM, ATP7A, PDK3, MMGT1, PBDC1, AR, ASMTL, ATP6AP2, SLC25A6, TMLHE, ARMCX5-GPRASP2, HCFC1, MCF2, ZC4H2, DIAPH2, DHRSX, ARSD, GPR173, ACOT9, BCOR, FLNA, ARMCX4, ABCD1, MID1, FUNDC2, PGK1, CTPS2, TRAPPC2, HEPH, IL3RA, NHS, CASK, VCF2, EIF2S3, PRKX, SMARCA1, OTUD5, PHF6, ZFX, SCML1, RBMX, STEEP1, NUDT11, TCEANC, IL1RAPL1, CENPI, SHROOM4, BRCC3, KDM6A, CUL4B, SH3BGRL, RPS6KA3, NHSL2, ENOX2, OPHN1, MED14, KDM5C, YIPF6, NLGN4X, MAGT1, REPS2, IRAK1, DCX, VMA21, POLA1, SLC16A2, PUDP, MECP2, TMEM164, SPIN3, TAF9B, TCEAL8, MTM1, PLXNA3, CDKL5, APOO, SLC25A53, CD99L2, SH3KBP1, CDK16, XIAP, TBL1X, TMEM47, DKC1, AMMECR1, SYAP1, BEX4, RNF128, UPF3B, MSN, LAMP2, WWC3, GRIPAP1, AP1S2, ZNF449, ALG13, ARHGEF6, PLS3, GPM6B, THOC2, VBP1, TBC1D8B, CD99, ZXDA, STS, BRWD3, MAGED1, GRIA3, FAM199X, CHIC1, ATG4A, ZBTB33, TAB3, SPRY3, PCDH11X, CSTF2, PSMD10, RLIM, RBBP7, DYNLT3, FAM120C, MOSPD2, PRRG1, NKRF, RAP2C, MAOB, EIF1AX, HUWE1, MAGED2, SLC25A43, GTPBP6, ARMCX3, MORF4L2, GEMIN8, STAG2, ZNF280C, ABCB7, PIN4, ACSL4, FMR1, ITM2A, IL13RA1, SRPX, STARD8, DMD, COL4A5, PDZD4, MCTS1, EDA, L1CAM, ASB9, PRPS1, GNL3L, PRPS2, RBM3, MTMR1, SMC1A

Column: 12864_2016_2896_MOESM5_ESM.xlsx-ChrY-GeneName
Genes (15): VAMP7, SLC25A6, PPP2R3B, IL3RA, USP9Y, AKAP17A, ASMTL, GTPBP6, EIF1AY, ZFY, UTY, DHRSX, NLGN4Y, CD99, DDX3Y
